Paper: PMC4741981
Gene lists read by software from the paper's tables and supplementary files (Rummagene). Names were converted to human gene symbols, whatever the organism studied; row order is not kept.

Column: oncotarget-06-38016.nxml--Gene_Symbol
Caption: Compared with the PBXIP1 amplified copy number, unamplified carriers had a 0.62-fold (95%CI = 0.**4**)  The relationship between copy number variations and prognosis of lung adenocarcinomaPBXIP1amplificationnonamplificationTERTCEP72BRD9TRIP13SLC9A3SDHASLC6A19PDCD6
Genes (11): PBXIP1 TRIP13 TERT BRD9 SLC6A19 CEP72 TPPP SLC6A18 SLC9A3 SDHA PDCD6

Column: oncotarget-06-38016.nxml--Unnamed_0
Genes (9): SLC6A19 SDHA BRD9 PBXIP1 PDCD6 SLC9A3 CEP72 TRIP13 TERT
